Paper: PMC3187788
Gene lists read by software from the paper's tables and supplementary files (Rummagene). Names were converted to human gene symbols, whatever the organism studied; row order is not kept.

Column: pone.0025682.s001.doc-0-KIR_loci
Caption: no significant difference on any given locus was found between HCC and control groups (**table S1**)  KIR frequencies in non-HCC and HCC patients.(DOC)  Click here for additional data file
Genes (10): KIR2DL1 KIR2DL2 KIR2DL3 KIR2DS1 KIR2DS2 KIR2DS3 KIR2DS4 KIR2DS5 KIR3DL1 KIR3DS1
